Gene lists read by software from the paper's tables and supplementary files (Rummagene). Names were converted to human gene symbols, whatever the organism studied; row order is not kept.

Genes (8): C12orf57, C2, C3, C4A, C5, C6, C7, C9
Column: 41598_2024_Article_52542.nxml-Table_3-Correlation

Paper: PMC10853527
